Paper: PMC9035015
Gene lists read by software from the paper's tables and supplementary files (Rummagene). Names were converted to human gene symbols, whatever the organism studied; row order is not kept.

Column: 439_2021_2371_MOESM2_ESM.xlsx-SuppleTable2_20210811_final-Gene
Caption: Supplementary file2 (XLSX 233 kb)
Genes (48): CDH23, SMPX, MYH14, USH2A, SLC26A5, LRTOMT, CCDC50, COCH, GSDME, HGF, COL11A2, MT-CO1, LOXHD1, TMIE, TMPRSS3, SLC26A4, GJB2, TJP2, OTOA, MYO3A, TMC1, KCNQ4, CRYM, GRHL2, EYA4, TPRN, STRC, MYO6, PCDH15, TRIOBP, USH1C, POU3F4, SLC17A8, CLDN14, MYO15A, ILDR1, PTPRQ, PRPS1, GRXCR1, ACTG1, TECTA, CEACAM16, POU4F3, DIAPH1, OTOF, MYH9, WFS1, MYO7A

Column: 439_2021_Article_2371.nxml--2nd_frequent
Caption: Table **1**  Previous papers describing the results of genetic screening using MPSMYO15AUSH2A, PCDH15, GPR98, TMC1COL11A2MYO7ATMPRSS3CDH23STRCm.1555A > G (excluded)POU3F4, USH2A, MYO1F, MYO7A, TMC1LOXHD1, OTOA, OTOF, COL11A2, WFS1ADGRV1, BSND, CDH23, TECTA, TRIOBP, LOXHD1KCNQ4
Genes (9): MYO6, CDH23, STRC, ACTG1, USH2A, TECTA, GJB2, MYO15A, SLC26A4

Column: 439_2021_Article_2371.nxml--3rd_frequent
Genes (7): TECTA, OTOF, MYO15A, MYO7A, GJB2, SLC26A4, USH2A

Column: 439_2021_Article_2371.nxml--4th_frequent
Genes (8): USH2A, TECTA, STRC, MYO7A, TRIOBP, MYO15A, ADGRV1, SLC26A4

Column: 439_2021_Article_2371.nxml--5th_frequent
Genes (7): COL11A2, MYO7A, MYO15A, STRC, KCNQ4, TMPRSS3, CDH23
